Gene lists read by software from the paper's tables and supplementary files (Rummagene). Names were converted to human gene symbols, whatever the organism studied; row order is not kept.

Genes (18): ANKRD27, ARID3A, ARID5B, ATXN1, BANK1, CXCR5, NFKBIA, PCNX3, RASGRP1, RNASEH2C, SLC15A4, SMYD3, SPMIP7, STAT4, TNFSF4, TNIP2, TNPO3, UBE2L3
Column: ACR2-7-e70053.nxml-Table_1-Unnamed_2

Genes (101): ACAP1, AFF1, AHNAK2, ANKRD16, ANKRD27, ANKS1A, ARHGAP15, ARHGAP27, ARID3A, ARID5B, ATXN1, BANK1, BBIP1, BCL2L11, BLK, BLTP3A, C1QTNF12, CARMIL1, CD226, CD80, CDKN1B, CLEC16A, COQ2, CREBL2, CSK, CXCR5, DGKQ, DOT1L, EDEM3, ELF3, ETS1, ETV3, FAP, FBN2, FCGR2A, FCRL5, GPR19, GPR78, GPX3, HIP1, IKBKE, IKZF1, IKZF2, IKZF3, IL10, IL12A, IL12B, IL21, IRF5, IRF7, IRF8, ITGAM, LBH, LCT, LINGO1, LYST, MTF1, NCF2, NFKBIA, NMNAT2, NR4A3, OVOL1, PCNX3, PGS1, PHLDB1, PPP2CA, PRDM1, PRICKLE1, PRKCB, PTPRC, RASGRP1, RASGRP3, RNASEH2C, RNF114, SIGLEC6, SLC15A4, SLC17A4, SLC6A16, SMG7, SMYD3, SPATS1, SPMIP7, SPRED2, ST8SIA4, STAT4, STN1, TERT, TET3, TMEM39A, TMEM86B, TNFAIP3, TNFRSF13B, TNFSF4, TNIP1, TNIP2, TNPO3, TRAPPC11, TSLIG3B, TYK2, UBE2L3, ZFP90
Column: ACR2-7-e70053-s003.xlsm-199_arpaper_snps-Unnamed_8

Genes (100): ACAP1, AFF1, AHNAK2, ANKRD16, ANKRD27, ANKS1A, ARHGAP15, ARHGAP27, ARID3A, ARID5B, ATXN1, BANK1, BBIP1, BCL2L11, BLK, BLTP3A, C1QTNF12, CARMIL1, CD226, CD80, CDKN1B, CLEC16A, COQ2, CREBL2, CSK, CXCR5, DGKQ, DOT1L, EDEM3, ELF3, ETS1, ETV3, FAP, FBN2, FCGR2A, FCRL5, GPR19, GPX3, HIP1, IKBKE, IKZF1, IKZF2, IKZF3, IL10, IL12A, IL12B, IL21, IRF5, IRF7, IRF8, ITGAM, LBH, LCT, LINGO1, LYST, MTF1, NCF2, NFKBIA, NMNAT2, NR4A3, OVOL1, PCNX3, PGS1, PHLDB1, PPP2CA, PRDM1, PRICKLE1, PRKCB, PTPRC, RASGRP1, RASGRP3, RNASEH2C, RNF114, SIGLEC6, SLC15A4, SLC17A4, SLC6A16, SMG7, SMYD3, SPATS1, SPMIP7, SPRED2, ST8SIA4, STAT4, STN1, TERT, TET3, TMEM39A, TMEM86B, TNFAIP3, TNFRSF13B, TNFSF4, TNIP1, TNIP2, TNPO3, TRAPPC11, TSLIG3B, TYK2, UBE2L3, ZFP90
Column: ACR2-7-e70053-s001.xlsm-Richard_frequencytables_admixed-Unnamed_1

Paper: PMC12099220
